Gene lists read by software from the paper's tables and supplementary files (Rummagene). Names were converted to human gene symbols, whatever the organism studied; row order is not kept.

Genes (6): TLR9, TLR4, TLR8, TLR7, TLR3, TLR5
Column: 41467_2021_24536_MOESM3_ESM.xlsx-Fig_3b-Unnamed_1

Paper: PMC8285539
